Source: Rummagene, which extracts columns of genes from supplementary tables. Genes are given as human symbols even where the study used another organism, and not in the table's order.

Genes (6): CLN8 DENND4B G6PD IKBKB PARVG SYNGAP1
Column: mmc2.xlsx-Sheet1-Unnamed_1
Caption: for each drug's DE analyses, including the analyses highlighted below, may be found in **Table S1**  Table S1. All Differential Gene Expression Results, Referring to Figure 4

Genes (91): ALX1 AMPD2 ANKRD29 ANO5 ARID1B ATF5 BAHCC1 BBS1 BCR BOLA3 BUD31 C18orf32 CAD CAMTA1 CDC42SE2 CLCN6 COL4A2 CYB561 DCN DDIT4 DDX11 DGCR8 DHCR7 DYNC1H1 EEIG2 FLNA FLRT2 G6PD GCN1 GNAI1 GNG10 GTF2A2 H1-2 H1-6 HDAC10 HMGN3 HOXB7 HSPA2 HYOU1 INTS1 KIF1A KIFC3 LDLR LENG8 LITAF LRCH4 LSS MAN2C1 MTMR4 NAA20 NDUFA5 NEBL ORMDL3 PCDH17 PCNX3 PCSK9 PDCD2L PELP1 PIEZO1 PLXNA1 POLR2K PRPF38B PRRC2A RALGDS RIPPLY3 RNF141 RTN1 RUMY4 RUNDC3B RWDD1 SBNO2 SERPINH1 SGSM2 SLC12A7 SLC29A2 SLC39A8 SLC6A9 SPTAN1 SRRM2 SRSF11 SSTR1 SUCLG2 SUPT5H TMEM60 TOP3B TRAPPC9 TRIM16 TUBGCP6 VKORC1L1 ZNF654 ZNF76
Column: mmc2.xlsx-Sheet1-Unnamed_2
Caption: for each drug's DE analyses, including the analyses highlighted below, may be found in **Table S1**  Table S1. All Differential Gene Expression Results, Referring to Figure 4

Genes (49): ADGRL2 AHNAK ALK ANAPC2 ARHGEF9 C7 CAMKV CCN1 CD101 CD24 CD44 CLASRP CNOT3 COL7A1 CRMP1 CYFIP2 DENND4B DERL3 EFHC1 FASN GUCY1A2 HS6ST2 JUN KATNIP KMT2B LRCH2 MCF2L MED12 MRGPRF MVD MYH10 NBEAL2 NEFM NUP210 PARVG PC PLEC PYGO1 RASAL3 RNF130 RNF44 SPIN4 SYNGAP1 TEPSIN TMEM271 TSPAN2 WDR27 ZNF239 ZNF736
Column: mmc2.xlsx-Sheet1-Unnamed_3
Caption: for each drug's DE analyses, including the analyses highlighted below, may be found in **Table S1**  Table S1. All Differential Gene Expression Results, Referring to Figure 4

Genes (15): ANKRD29 COPRS DCN DUT HMGN3 LLPH LYN MCTS2 NDUFAF6 RUNDC3B SLC39A8 SSBP2 SSTR1 TOGARAM1 ZNF654
Column: mmc2.xlsx-Sheet1-Unnamed_6
Caption: for each drug's DE analyses, including the analyses highlighted below, may be found in **Table S1**  Table S1. All Differential Gene Expression Results, Referring to Figure 4

Genes (54): ABCC10 ADAM32 ARHGEF9 CAD CD24 CD44 CDH4 CLASRP CLU CNOT3 COL7A1 CORO7 CREB5 DENND4B DHCR7 FASN G6PD GUCY1A2 HYOU1 IKBKB INTS1 KATNB1 KCNH5 KSR1 LAMB3 LDLR LENG8 MAN2C1 MCF2L MINK1 MRGPRF MTHFR NEBL NEFM NPDC1 NUCB1 PAX7 PC PCSK7 PCSK9 PLXNB1 PRPF38B PTX3 RAD9A RHOD SBNO2 SLC7A5 SVIL SYNGAP1 TMEM94 TRAPPC9 TSPAN2 ZNF354C ZNF736
Column: mmc2.xlsx-Sheet1-Unnamed_7
Caption: for each drug's DE analyses, including the analyses highlighted below, may be found in **Table S1**  Table S1. All Differential Gene Expression Results, Referring to Figure 4

Genes (9): ANO10 FAM220A H1-6 HMGN3 HOXB7 PPP1R21 SAMD11 SSTR1 TAGLN
Column: mmc2.xlsx-Sheet1-Unnamed_10
Caption: for each drug's DE analyses, including the analyses highlighted below, may be found in **Table S1**  Table S1. All Differential Gene Expression Results, Referring to Figure 4

Genes (48): ADGRL2 AHNAK ARHGEF28 ATG4B CCL2 CCN1 CD24 CHD6 CLASRP CLCN6 CLN8 DAB2 DENND4B DHCR7 DYNC1H1 ERV3-1 FASN HSPA2 IKBKB JUN KIFC3 LARGE2 LDLR LENG8 LMF1 LTBP3 MAN2C1 MCF2L MED15 MGAT5 MRGPRF NEFM P2RY11 PC PCSK7 PKN3 PLXNB1 PTX3 SIDT2 SLC6A9 SRRM2 SULT1B1 TECPR1 TMEM25 TMEM94 TSPAN2 TTLL7 UNKL
Column: mmc2.xlsx-Sheet1-Unnamed_11
Caption: for each drug's DE analyses, including the analyses highlighted below, may be found in **Table S1**  Table S1. All Differential Gene Expression Results, Referring to Figure 4

Genes (9): ACOT9 ACP3 AHR B3GNT5 CCL2 FOS GAL NUP188 SCNN1G
Column: mmc2.xlsx-Sheet1-Unnamed_15
Caption: for each drug's DE analyses, including the analyses highlighted below, may be found in **Table S1**  Table S1. All Differential Gene Expression Results, Referring to Figure 4

Genes (18): ANKRD29 ATP5MF DCN DUT EXOSC3 HMGN3 MED21 PSMG1 RBIS RPL21 RUMY4 RUNDC3B SLC39A8 SLIRP SMR3B SSBP2 SSTR1 WDR53
Column: mmc2.xlsx-Sheet1-Unnamed_16
Caption: for each drug's DE analyses, including the analyses highlighted below, may be found in **Table S1**  Table S1. All Differential Gene Expression Results, Referring to Figure 4

Genes (66): ABCC10 ADGRL2 ALK AP5Z1 ARHGEF9 CAD CCL2 CDH4 COL16A1 COL7A1 CORO7 CREB5 CRMP1 CYB561 DENND4B DGCR8 DHCR7 EBI3 ECM1 FASN FOS G6PD GPNMB HSPA2 HYOU1 IKBKB INTS1 KATNB1 KCNH5 LAMB3 LDLR LENG8 LIPH LOX MAN2C1 MAP1S MRGPRF MTHFR NEBL NEFM NFRKB NLRC5 NPDC1 NPIPB3 NUCB1 PAX7 PCSK7 PCSK9 PIP5KL1 PLXNB1 PNPLA6 PRPF38B PTX3 RNF44 SBNO2 SCNN1G SLC7A5 SLITRK3 SUPT6H SYNGAP1 SYT12 THY1 TRAPPC9 UTP3 ZNF354C ZNF736
Column: mmc2.xlsx-Sheet1-Unnamed_17
Caption: for each drug's DE analyses, including the analyses highlighted below, may be found in **Table S1**  Table S1. All Differential Gene Expression Results, Referring to Figure 4

Genes (65): ADGRL2 ANKS6 AP3B2 AP5Z1 ARHGEF9 C7 CAMKV CCAR2 CD24 CDH4 CHGA CORO7 CRMP1 DGCR8 DHCR7 DPP3 EPHA4 FASN FOXO3B GALNS HBA2 HDAC10 INCENP INTS1 KSR1 LIN28B LRCH2 MAN2C1 MRGPRF MRNIP MSRA NEB NEFM NOM1 NUP210 PBX1 PC PCDH17 PLXNB1 PPP1R1B PRRC2B PYGO1 RNF130 RNF44 SBNO2 SCAMP4 SCARA3 SLC16A7 SLC29A2 SLITRK3 SYK TAF15 TAF1C TAF6L TMEM271 TUBB3 VAX1 WDR17 WDR27 ZNF354C ZNF414 ZNF667 ZNF675 ZNF730 ZNF736
Column: mmc2.xlsx-Sheet1-Unnamed_18
Caption: for each drug's DE analyses, including the analyses highlighted below, may be found in **Table S1**  Table S1. All Differential Gene Expression Results, Referring to Figure 4

Genes (27): ALX1 AMZ2 APOBEC3C ARHGEF6 CD63 CIBAR1 DCN H1-6 IL33 IRX3 LITAF LYN MRPS18C NPIPA5 NRG1 PCSK6 PTGR1 PYCARD RTN1 RUMY4 SP100 SSTR1 TMEM192 TSPAN5 YAF2 ZFAND1 ZNF277
Column: mmc2.xlsx-Sheet1-Unnamed_19
Caption: for each drug's DE analyses, including the analyses highlighted below, may be found in **Table S1**  Table S1. All Differential Gene Expression Results, Referring to Figure 4

Genes (8): ADAM32 CCL2 LDLR NPIPB3 PRPF38B RBM25 TPR UTP3
Column: mmc2.xlsx-Sheet1-Unnamed_21
Caption: for each drug's DE analyses, including the analyses highlighted below, may be found in **Table S1**  Table S1. All Differential Gene Expression Results, Referring to Figure 4

Genes (7): CALD1 CTSL DNAJB9 FLT1 FSTL1 S100A13 TRNP1
Column: mmc2.xlsx-Sheet1-Unnamed_23
Caption: for each drug's DE analyses, including the analyses highlighted below, may be found in **Table S1**  Table S1. All Differential Gene Expression Results, Referring to Figure 4

Paper: PMC7334607
